Paper: PMC10719517
Source: Rummagene, which extracts columns of genes from supplementary tables. Genes are given as human symbols even where the study used another organism, and not in the table's order.

Column: main.nxml--Gene_symbol
Caption: Integrated DNA Technologies (USA), and primer sequences and cycling parameters can be found in **Table 1**  Primer sequences and cycling parameters for RT-qPCRCYCAYWHAZIL1βGFAPGRMRCNR1GABRA1MAOADAT1
Genes (7): MAOA YWHAZ NR3C2 SLC6A3 GABRA1 CNR1 GFAP
